Paper: PMC12447325
Gene lists read by software from the paper's tables and supplementary files (Rummagene). Names were converted to human gene symbols, whatever the organism studied; row order is not kept.

Column: mmc1.pdf-0-Gene; mmc3.pdf-7-Gene
Genes (11): HMGB2 NPAS4 ZRANB1 TET1 SEMA6A FNBP1L SFRP1 EOMES TRAF4 CDH6 ASCL1

Column: mmc2.xlsx-Table_S1-Table_S1; mmc2.xlsx-Table_S1-Unnamed_1
Genes (109): GAL TUBB2B DRAXIN FA2H CLDN11 CDH6 CCNA2 SEMA3C MOG CKAP2L IDE GLRA2 LPAR1 SRD5A1 NEUROD4 RRM2 SOSTDC1 EOMES RNASEL RND2 TSPAN2 NASP LXN GJC3 OLIG2 TPX2 IGFBPL1 OLFM2 TBC1D7 DDAH2 TTC28 SOX11 FXYD7 CD180 ATAT1 ENPP6 PAPPA2 HMGB2 TDG PTX3 CAV1 KCNJ2 MAG OPALIN ADAMTS4 P2RY13 B3GNT5 SOX4 SLC8A1 CCNB1 BMP4 CYBRD1 NPAS4 MYCN HMGB3 SSTR2 L1CAM KIF11 SEMA6A TLE3 NES VGLL3 CSPP1 ZFP57 MEX3A HAPLN1 CXADR TMEM229B DPYSL5 PPP1R14C PLXNB3 RNF122 GPX8 CKS2 FNBP1L TMEM163 NCAPH VASH2 ASCL1 XPA ARHGAP11A KIF18A MKI67 TMSB10 TNC DCX SFT2D3 SFRP1 SRSF6 CDK6 SLC17A6 TET1 FRMD3 RACGAP1 DPYSL3 IDH1 DCAKD NT5DC2 MTSS1 TOP2A BUB1 TEX15 TDO2 BCAS1 NUSAP1 ZRANB1 SAMD14 TRAF4 GPR17

Column: mmc2.xlsx-Table_S2-Table_S2
Genes (117): TSPAN2 HMGB3 TDO2 ZFP57 OPALIN NEUROD4 NPAS4 GJC3 IDH1 SFT2D3 MTSS1 ADAMTS4 ENPP6 NCAPH OLIG2 SOSTDC1 CYBRD1 GPR17 MNDA MKI67 MARCHF7 TUBB2B TAC3 TMEM163 TPX2 FA2H HAPLN1 TTC28 EOMES NASP RACGAP1 RND2 SOX4 MAG SOX11 FNBP1L CKAP2L ZNF136 FXYD7 MEX3A FRMD3 LXN TET1 DDAH2 ZRANB1 XPA CDH6 KCNJ2 SRSF6 CSPP1 PTX3 CCNA2 KIF11 SAMD14 NES GAL MYCN CAV1 DCX SLC8A1 BMP4 DCAKD RNASEL DPYSL3 SEMA3C RNF122 VGLL3 GPX8 ARHGAP11A CXADR L1CAM CCNB1 HMGB2 BCAS1 SSTR2 PLXNB3 ASCL1 LPAR1 CKS2 ZNF780A TOP2A SEMA6A ADGRL2 GLRA2 SERF1A TRAF4 CD24 IDE DRAXIN PPP1R14C KIF18A B3GNT5 NT5DC2 SFRP1 SRD5A1 TLE3 DPYSL5 TBC1D7 BUB1 CD180 IGFBPL1 MOG NUSAP1 CDK6 ATAT1 TNC RRM2 VASH2 TEX15 TMSB10 TDG CLDN11 OLFM2 TMEM229B PAPPA2 SLC17A6 P2RY13

Column: mmc2.xlsx-Table_S4-Unnamed_1
Genes (19): EOMES SLC8A1 TRAF4 NASP ASCL1 CCNA2 NPAS4 FNBP1L SFRP1 TLE3 MEX3A HMGB2 TET1 CDH6 ZRANB1 DPYSL3 TTC28 SEMA6A SRSF6

Column: mmc2.xlsx-Table_S5-Table_S5
Genes (18): EOMES TET1 FNBP1L DPYSL3 CDH6 TTC28 ASCL1 TLE3 SRSF6 TRAF4 NASP SFRP1 MEX3A HMGB2 NPAS4 SLC8A1 SEMA6A ZRANB1

Column: mmc2.xlsx-Table_S6A-Table_S6A
Genes (15): ZRANB1 CDH6 SRSF6 FNBP1L TLE3 SEMA6A TTC28 SFRP1 NPAS4 TET1 TRAF4 SLC8A1 ASCL1 HMGB2 EOMES

Column: mmc2.xlsx-Table_S6B-Table_S6B
Genes (7): NPAS4 TTC28 TLE3 SRSF6 ZRANB1 CDH6 TRAF4
